Paper: PMC3467249
Source: Rummagene, which extracts columns of genes from supplementary tables. Genes are given as human symbols even where the study used another organism, and not in the table's order.

Column: pone.0047170.s004.pdf-0-Treatment; pone.0047170.s004.pdf-1-Treatment; pone.0047170.s004.pdf-2-Treatment; pone.0047170.s004.pdf-3-Treatment; pone.0047170.s004.pdf-4-Treatment
Caption: perform quantitative RT-PCR on a total of 43 biopsies (Tables 1 and 3 and **Table S1**)  TLDA Gene Expression Ratios (PDF)  Click here for additional data file
Genes (9): DNAJA1, MORF4L1, PLSCR4, RPL10, SSB, TCP1, TENM2, TXNDC9, ZNF462

Column: pone.0047170.s005.pdf-0-PROTEIN_ID
Caption: 10 gene signature and other interactor proteins which form a network (Figure S3 and **Table S2**)  GO Functions of Proteins Associating with Members of the Gene Signature. (PDF)  Click here for additional data file
Genes (8): ACTL6A, CHD3, EPC1, KAT5, MDM2, RUVBL1, RUVBL2, SRCAP

Column: pone.0047170.s005.pdf-1-Unnamed_0
Genes (5): DMAP1, HDAC1, HDAC2, ING3, MRGBP

Column: pone.0047170.s005.pdf-2-Unnamed_0
Genes (5): HDAC5, PPP2R2D, PSEN1, YBX1, YWHAZ

Column: pone.0047170.s005.pdf-3-Unnamed_0
Genes (7): HSPA8, MAP3K1, MAP3K14, TAB1, TAB2, TUBB, YWHAQ

Column: pone.0047170.pdf-4-Unnamed_0
Genes (8): DLL1, MORF4L1, PLSCR4, RPL10, SSB, TCP1, TENM2, ZNF462
